Paper: PMC4700453
Source: Rummagene, which extracts columns of genes from supplementary tables. Genes are given as human symbols even where the study used another organism, and not in the table's order.

Column: srep18501-s28.xlsx-Table_S27-Table_S27_the_average_evolutionary_rates_of_39_genes_between_Chinese_and_Western_breeds
Caption: Supplementary Table S27
Genes (37): ARMCX6 GPRASP2 DIAPH2 GCNA UPRT ABCB7 ARMCX3 POF1B DRP2 RPS4X NHSL2 TRMT2B ZMAT1 KLHL4 CYLC1 GPRASP1 ERCC6L ARL13A NAP1L3 CSTF2 NXF2B ATRX ARMCX2 CENPI PIN4 CHM RPS6KA6 PCDH11X MORF4L2 ZNF711 TBX22 NOX1 TIMM8A GPRASP3 MAGT1 ATP7A SRPX2
